Paper: PMC6467893 (part 6 of 9)
Gene lists read by software from the paper's tables and supplementary files (Rummagene). Names were converted to human gene symbols, whatever the organism studied; row order is not kept.

Column: 41467_2019_9762_MOESM15_ESM.xlsx-Fig1c-Unnamed_77
Caption: Patient clinical data (deidentified) were provided in the Supplementary Data **1**  Source Data
Genes (5): CDC42SE1, CEP89, MRM2, RAD51C, YTHDF3

Column: 41467_2019_9762_MOESM15_ESM.xlsx-Fig1c-Unnamed_78
Caption: Patient clinical data (deidentified) were provided in the Supplementary Data **1**  Source Data
Genes (5): NXPH1, OTUD7B, RFNG, VXN, ZNF382

Column: 41467_2019_9762_MOESM15_ESM.xlsx-Fig1c-Unnamed_80
Caption: Patient clinical data (deidentified) were provided in the Supplementary Data **1**  Source Data
Genes (5): ALKBH6, CCZ1, CGN, MRPL12, NKAIN3

Column: 41467_2019_9762_MOESM15_ESM.xlsx-Fig1c-Unnamed_83
Caption: Patient clinical data (deidentified) were provided in the Supplementary Data **1**  Source Data
Genes (5): FAAP24, MIOS, MRPL9, PPP1R42, SEC14L1

Column: 41467_2019_9762_MOESM15_ESM.xlsx-Fig1c-Unnamed_85
Caption: Patient clinical data (deidentified) were provided in the Supplementary Data **1**  Source Data
Genes (5): POTEA, SRSF1, TIPE2, TOMM7, ZNF461

Column: 41467_2019_9762_MOESM15_ESM.xlsx-Fig1c-Unnamed_86
Caption: Patient clinical data (deidentified) were provided in the Supplementary Data **1**  Source Data
Genes (5): ALKAL1, C1orf54, SRSF2, TMEM106B, ZNF585B

Column: 41467_2019_9762_MOESM15_ESM.xlsx-Fig1c-Unnamed_94
Caption: Patient clinical data (deidentified) were provided in the Supplementary Data **1**  Source Data
Genes (5): KLHL7, SUPT4H1, TCF24, THEM4, ZNF420

Column: 41467_2019_9762_MOESM15_ESM.xlsx-Fig1c-Unnamed_104
Caption: Patient clinical data (deidentified) were provided in the Supplementary Data **1**  Source Data
Genes (5): AXIN2, C8orf44-SGK3, FBXL18, PPIAL4A, ZNF383

Column: 41467_2019_9762_MOESM15_ESM.xlsx-Fig1d-Unnamed_3
Caption: Patient clinical data (deidentified) were provided in the Supplementary Data **1**  Source Data
Genes (60): A2M, AAMP, AARS1, ABCA4, ABR, ACAA1, ACACB, ACADS, ACAT1, ACHE, ACR, ACTC1, ACTL6A, ADAM8, ADARB2, ADCY2, ADD1, ADGRB3, ADGRE1, AGA, ALDH3A1, ALPL, ANGPT2, APBA2, APC, APOBEC1, AQP4, ATP5F1D, BCL2, BICD1, BMPR2, BRDT, CCNB1, CCR6, CDKN2A, CLN3, COL12A1, DUSP22, ELSPBP1, ENTPD5, FNTA, GEMIN4, GNRH2, GPR143, INSL3, ITPKA, LRP1B, MYBL1, NAT1, NKAIN2, NPBWR2, OR4K5, PAK2, PLTP, PTPRD, RCC1, RHOH, SERPINA3, SPAG11B, SPATA31A7

Column: 41467_2019_9762_MOESM15_ESM.xlsx-Fig1d-Unnamed_4
Caption: Patient clinical data (deidentified) were provided in the Supplementary Data **1**  Source Data
Genes (65): ACADL, ACADS, ACADVL, ACRV1, ACTN1, ACVR2B, ADAM10, ADORA3, ADRA1B, ADRA2C, ADSL, AHSG, ALDH1A1, ALDH3A2, ALDH6A1, AMT, AP1G1, AP1S1, APP, ARFGEF1, ARSA, ATM, ATP5F1A, AZU1, BAGE, BCKDHB, BCL7A, BNIP3, C3AR1, CDC123, CDH7, CDK7, CDS1, CTSA, DEFA1, DEFB103B, EEF1A1, GFI1, GLOD4, GOLGA1, GPR31, GSR, IDI1, INSR, JAK3, LTK, MYT1, NAT2, OR4K1, OXT, PCYT1A, PDS5A, PKP2, POMK, PTPRJ, RERE, SLC25A4, SPAST, SULT1A2, SUMO1, TAF12, TBL1X, TRIM23, UBB, ZNF331

Column: 41467_2019_9762_MOESM15_ESM.xlsx-Fig1d-Unnamed_5
Caption: Patient clinical data (deidentified) were provided in the Supplementary Data **1**  Source Data
Genes (70): ACOT8, ACY1, ACYP1, ADRA1A, ADRB2, AGL, AGXT, ALDH1B1, ALDH2, ALOX12, ANXA2, APBB2, APLP2, APOBEC1, APOD, ARSB, ATP5PF, BCL2, BMP5, C1QA, CASP3, CDKN2A, CHKB, CHRNA7, CHRNA9, CIRBP, CLTC, COPS5, COX6A1, CXADR, CYB5A, CYP2E1, DDX10, DEFA3, DEFB104A, DNA2, DNM1L, DRG2, ELF1, EP300, FAM9B, FOXD4L4, FZD7, GTF2E2, HGSNAT, HSPA5, KCNN1, KIF25, MRM3, MTO1, NKX6-1, NQO1, NUP160, OPRL1, OR4K15, PIGL, PIK3R1, PSEN1, PTPRA, RHOA, SERPINE1, SLC2A3, SRD5A2, SULT1A1, TFRC, TYRO3, USP6NL, VAV1, ZMYND11, ZNF813

Column: 41467_2019_9762_MOESM15_ESM.xlsx-Fig1d-Unnamed_6
Caption: Patient clinical data (deidentified) were provided in the Supplementary Data **1**  Source Data
Genes (70): ABI2, AFDN, AKT1, ALAS1, ALDH7A1, ALOX12B, ALPI, ALX3, ANXA1, ANXA6, APAF1, APBA2, APOA1, APRT, ARHGDIB, ASAH1, ATP5PO, BCL6, C1QB, CD163, CDH2, CDKN2B, CELF2, CNN2, CPT1B, DAG1, DCC, DCTD, DEFA4, DEFB105A, DOCK1, DPF3, DST, EIF3C, FNBP4, FOXO1, FOXO3B, GABRA5, GMEB1, HNRNPH3, HPD, HPSE, MCHR1, N4BP2, NCAM2, NCBP2, NCOR1, NFAT5, NPAT, NRG1, NXN, OR4N2, POTEA, PPP6C, RAD17, RHOH, RPL18A, RPL5, SGK3, SH2D3A, SLC17A5, SPATA31A6, TCEA2, TRIM37, VGF, VPS16, WDR37, XDH, YARS2, ZNF335

Column: 41467_2019_9762_MOESM15_ESM.xlsx-Fig1d-Unnamed_7
Caption: Patient clinical data (deidentified) were provided in the Supplementary Data **1**  Source Data
Genes (64): ALPP, AMPD1, AMT, APBA1, APC, APOA4, AQP9, ARG2, ARHGEF18, ARL1, ART4, ATP5ME, ATP6V1B2, BACH1, BDH1, BHMT, BSPH1, C1QC, CCNC, CDH7, CFD, DDX43, DEFA5, DEFB106A, DIP2C, ECHS1, ELAVL2, F11, FECH, FLII, GABRB3, GDF3, GPX1, MEMO1, MRPS26, MSI1, MTCH2, MTRF1, NOP58, NUDT5, NUMB, OIP5, OR4K2, PCIF1, PLOD3, POTEB, PPP2CB, PRKN, RABEPK, RESF1, RGS19, SEC31A, SLC25A16, SLC5A5, SLN, ST13, TAF9, TGFBR3, TMPRSS15, TYMP, UBXN7, WWP2, XPO6, ZFHX3

Column: 41467_2019_9762_MOESM15_ESM.xlsx-Fig1d-Unnamed_8
Caption: Patient clinical data (deidentified) were provided in the Supplementary Data **1**  Source Data
Genes (65): ACSL1, AGBL2, ALOX15, ALPG, AMPD2, AP2M1, APEH, APOC3, ARID3A, ASCL1, AUH, B2M, B3GNT3, BAGE, BDKRB1, BMP1, BTF3, C1R, CA6, CGA, COQ2, CUL5, CYB5A, DDX21, DEFA6, DEFB107A, EVI5, FOXJ2, GABRG3, HSPA13, IFNA1, INPP5A, KCNJ12, KDSR, KHDC1, LARP4B, MAPK11, MUC12, NKX3-2, NOB1, NUPR1, OR4M1, P2RX4, PDCD2, PIGX, PNMA1, PRPF6, RAD51C, RBX1, RPL35, RTF1, SINHCAF, SLC25A15, SLC30A5, TCTA, TRIM23, TRPV2, TTC27, UPF2, WDR12, WRN, YTHDF2, ZNF557, ZNF761, ZSWIM1

Column: 41467_2019_9762_MOESM15_ESM.xlsx-Fig1d-Unnamed_9
Caption: Patient clinical data (deidentified) were provided in the Supplementary Data **1**  Source Data
Genes (63): ACOT2, ALOX15B, AMY1A, AOX1, APOBR, ARCN1, ARF4, ARSB, ATP2A2, BDKRB2, BST1, C1QTNF4, C1S, CA5A, CAMK4, CAPZB, CDC7, CENPH, CEP19, CGAS, CLCN2, CNR1, CPA6, CYB5B, CYP20A1, DCC, DEFB1, DEFB103A, DPRX, EFNA2, EXPH5, FAT1, GALR1, GAPVD1, GTPBP4, IFNA2, KLF9, LLGL1, MAPK12, MBD3L2, MED18, MGMT, MRPS18C, MRPS31, NANOG, P2RX7, POLR3D, PSMB1, RPAP1, RPS6KB1, SEC61A2, SIRT1, SLC25A17, SLC30A6, SOX18, SPATA25, TMEM50B, TPTE, TTC19, UBXN8, UNC13A, USP4, ZNHIT1

Column: 41467_2019_9762_MOESM15_ESM.xlsx-Fig1d-Unnamed_10
Caption: Patient clinical data (deidentified) were provided in the Supplementary Data **1**  Source Data
Genes (60): AMY1B, ARRB2, ATIC, ATM, ATOX1, ATP2B1, BIRC6, BNIP2, BNIP3L, C3AR1, CALB2, CAMLG, CASP9, CCIN, CCKAR, CD109, CLDN15, COL9A1, COPS4, CPN2, CSPP1, DCAF4, DCTN6, DEFB4A, DHTKD1, DSC1, ELANE, FCHO1, FGD4, FRG1, GLMN, GRP, HERC4, IFNA4, KGD4, MAPKAP1, MBD3L5, MFAP4, MKI67, MTMR4, NDUFAF1, NEURL2, NRIP1, OR4B1, PCMTD2, PLA2G1B, RAPH1, RHOA, RPS6KA2, RUNX1, SBF1, SGF29, SLC2A14, SLC35F2, TM4SF19, TNRC6B, TRNAU1AP, TRPM1, WBP4, ZFP36L1

Column: 41467_2019_9762_MOESM15_ESM.xlsx-Fig1d-Unnamed_11
Caption: Patient clinical data (deidentified) were provided in the Supplementary Data **1**  Source Data
Genes (60): ALDH7A1, AMY1C, ARPC5L, ASGR1, BCL7A, BTG3, BUB1B, CALM1, CAMK1D, CAST, CBFA2T3, CBR1, CCDC71, CCND2, CD38, CDK15, CHRNA2, CKS2, CLEC4C, CLN8, COL12A1, COQ6, CRYGS, CTNNA3, DENND5B, DSC2, FAM180B, FAM90A7, FIS1, FXYD2, GAMT, IDI2, IFNA5, IL27, KHDC3L, KIF1A, LMAN1, MAPK7, MARVELD2, MTF2, NAA16, NDN, NLRC4, NUSAP1, PGLS, PHACTR4, PLAC8, PPM1E, PPP6R2, PSMD9, PTPRE, RAB39A, RBPMS, RUNX3, SGSM3, TBXT, VCPIP1, ZDHHC19, ZSWIM3, ZSWIM7

Column: 41467_2019_9762_MOESM15_ESM.xlsx-Fig1d-Unnamed_12
Caption: Patient clinical data (deidentified) were provided in the Supplementary Data **1**  Source Data
Genes (60): ADHFE1, AMN1, AMY2A, ASGR2, BARD1, BHMT, BTBD8, BTG1, CACNA1D, CAPN3, CBR3, CCDC125, CCNB1, CD163L1, CD4, CDH1, CENPV, CLIP1, CLTA, CLU, CNGA1, COL19A1, CXCR5, DGKG, DLL4, DPPA5, DSC3, ECHDC3, ELMOD1, ERLIN2, FAM90A8, GPX4, IFNA6, IFT22, ING2, KBTBD7, LKAAEAR1, MAP2K3, MRTFA, MYOM2, NBEAL1, NICN1, OCA2, OLFML2A, RUFY2, SBK1, SERPINA6, SESN2, SMAD4, SPATA31A7, TBP, THAP9, TNFRSF8, TUBB8, TUBD1, UROS, USP25, YIPF4, ZBED4, ZFYVE1

Column: 41467_2019_9762_MOESM15_ESM.xlsx-Fig1d-Unnamed_13
Caption: Patient clinical data (deidentified) were provided in the Supplementary Data **1**  Source Data
Genes (59): ABRAXAS1, ACTB, ADAM12, AMY2B, ARRDC2, ASPA, BCS1L, BNIP1, C20orf204, CARF, CBL, CCAR1, CCNH, CD9, CDA, CDH3, CHRM5, COX7A2, CRMP1, CTSL, CXADR, DLG1, DLGAP2, DPPA3, DPY30, DPYSL2, DSG1, EIF3CL, ENTPD5, ETFBKMT, FAM90A18, GOLGA6L6, GTF2H2C, HNF1A, IFNA7, INO80, IRF2, KBTBD6, KHDC1, KLHDC8B, LRRC75A, MBD1, MBD3L4, MCMDC2, PLPBP, POGLUT3, POLR2E, PRPSAP2, PTRH2, RBM11, RNF168, SCAI, SCARB1, SCO2, SLC25A20, SNRPN, TRIM56, XPNPEP3, ZNF410

Column: 41467_2019_9762_MOESM15_ESM.xlsx-Fig1d-Unnamed_14
Caption: Patient clinical data (deidentified) were provided in the Supplementary Data **1**  Source Data
Genes (55): ADCY1, ARHGEF10, ATP1B2, ATP5IF1, BMPR2, BTF3, C11orf65, CAMP, CD14, CD27, CD3D, CDC42, CDH13, CDK7, CHAC1, CHRNA7, CMKLR1, COL26A1, CTBP1, DENR, DNAJB7, DNAJC12, DSG2, DUSP4, DVL3, DYNLT2, EEF1A1, FAM90A9, FOXN3, GTF2H2C_2, ICA1L, IFNA8, IHO1, KLKB1, LEPROTL1, MAP1S, MBD3L3, MBP, NANOGNB, OOEP, PROSER2, PRTN3, RABL2B, RBM25, RCAN1, RHOC, RPAP2, SHMT1, SLC51A, SMG8, SYT10, TJP1, UTF1, VXN, WDR38

Column: 41467_2019_9762_MOESM15_ESM.xlsx-Fig1d-Unnamed_15
Caption: Patient clinical data (deidentified) were provided in the Supplementary Data **1**  Source Data
Genes (52): ADCYAP1R1, ADGRA2, ATP1A1, ATP2A3, BOK, C3orf62, C6, CCK, CD3E, CD52, CD69, CDC25C, CDH15, CDO1, CHGA, CKMT1B, COLGALT1, COX6A1, DAPK1, DGKQ, DSG3, DYRK1A, EGR3, EHHADH, EPHA7, EXD1, FAM117B, FAM90A10, FBXO45, GLRX3, H3-5, HELQ, HFM1, IFNA10, KBTBD11, KHDC1L, MC4R, MLC1, MTNR1A, MUC17, OASL, OCLN, PBLD, PPP1R42, PRR11, RAB42, RIOX1, RPS15, SREBF1, THBS2, TTL, UBE3A

Column: 41467_2019_9762_MOESM15_ESM.xlsx-Fig1d-Unnamed_16
Caption: Patient clinical data (deidentified) were provided in the Supplementary Data **1**  Source Data
Genes (43): AEBP1, ATP5PB, BBOF1, C1QBP, C7, CASP8, CCDC124, CD3G, CDK7, CDKN1B, CETN3, CKB, COX4I1, CRY1, CYP19A1, DDX50, DEFB107B, DHX15, DMTN, DPYSL4, DTNA, DYNLL1, ECM2, EIF4A2, ENTPD3, EPHX4, ERG, GABRR1, IFNA13, LIN54, MAPK8IP2, ME2, MKRN3, MOGAT3, PURG, RCC1, RNASET2, SENP5, SPAG11B, STK11, TEX14, TLR3, TOP3A

Column: 41467_2019_9762_MOESM15_ESM.xlsx-Fig1d-Unnamed_17
Caption: Patient clinical data (deidentified) were provided in the Supplementary Data **1**  Source Data
Genes (43): AHR, BCL9, BTBD8, C21orf91, C9, CASP10, CD68, CDC25A, CDO1, CHD1, CHD4, CHEK1, CLCN6, CRIP1, CSRP2, CTRB1, DEFB104B, DHX40, DNAL1, DRD5, DUT, DYNLT2B, EIF4G1, EPHX2, FBXO25, FECH, GABPA, GABRR2, IFNA14, MED16, MYO5B, NAT16, NIBAN3, PLXNB2, QKI, RNF112, S1PR3, SARAF, SPATA31A5, SRSF9, TET1, TUBGCP2, VEGFC

Column: 41467_2019_9762_MOESM15_ESM.xlsx-Fig1d-Unnamed_18
Caption: Patient clinical data (deidentified) were provided in the Supplementary Data **1**  Source Data
Genes (42): AGPAT5, AMPH, APC2, BRD1, BRF2, CAMK4, CAPZA1, CD28, CETN3, CHD3, CISH, CKMT2, CLCNKA, CNTNAP3B, COPS3, CREBL2, CRIP2, CRYAB, CYBA, DAO, DEFB106B, DUX4, EPB42, EPHB3, EVC, EXTL3, FANCC, GART, GCLC, HCAR3, HERC2, IFNA16, KDSR, MYPN, NARS1, PAPLN, PDE10A, SAMSN1, SMCO1, SORBS2, TCF24, VMP1

Column: 41467_2019_9762_MOESM15_ESM.xlsx-Fig1d-Unnamed_19
Caption: Patient clinical data (deidentified) were provided in the Supplementary Data **1**  Source Data
Genes (40): ABCA7, AOAH, ATN1, BAGE5, C1orf146, C8orf44-SGK3, CAMK2A, CASQ2, CCR1, CEP43, CHD1, CHRNB1, CHRND, CLCNKB, DCN, DDX6, DEFB103B, DEFB105B, DHODH, DIO2, DUX4, ERCC8, ETV5, FBN1, FBP1, FGFR3, GALR1, GRIK1, GRIK2, HIP1R, IFNA17, MIDEAS, NFATC1, PTK2B, SEPTIN4, SNURF, STOX1, TAFA5, TEX15, TMEM11

Column: 41467_2019_9762_MOESM15_ESM.xlsx-Fig1d-Unnamed_20
Caption: Patient clinical data (deidentified) were provided in the Supplementary Data **1**  Source Data
Genes (40): AP3S1, AQP1, ARHGAP11A, ATOH7, BAGE4, CABP1, CAMLG, CCR3, CD2, CHRNE, CHRNG, CKMT2, CNR2, CSMD1, DDX10, DIO3, DIPK1A, DUSP26, EPYC, FAM149A, FAM90A14, FGF12, FGF7, FGL1, FXN, GABRA2, GALNT1, GDPD1, GSTA4, HLCS, IFNA21, LIN52, NCAPH2, NQO1, PHC1, SBNO2, SERPINB2, ULK2, VENTX, WDR53

Column: 41467_2019_9762_MOESM15_ESM.xlsx-Fig1d-Unnamed_21
Caption: Patient clinical data (deidentified) were provided in the Supplementary Data **1**  Source Data
Genes (38): ACOT4, AP3S1, ARHGAP45, ATP8B1, BAGE3, BLVRA, CALY, CANX, CCR4, CD53, CLDN7, CLK1, CORT, COX7C, DLAT, DLL1, DLST, DPEP1, DTX1, EMP1, FAM90A19, FAN1, GABPB1, GABRA4, GAS1, GATA6, GFRA2, GP5, HCRTR2, IFNAR1, KNTC1, MCPH1, MOV10L1, NRROS, PEMT, REEP3, RNF122, SKA2

Column: 41467_2019_9762_MOESM15_ESM.xlsx-Fig1d-Unnamed_22
Caption: Patient clinical data (deidentified) were provided in the Supplementary Data **1**  Source Data
Genes (38): CAMK2B, CAST, CCR5, CD58, CFAP46, COL3A1, COX7C, CRHBP, CRK, CYFIP1, DAZAP1, DDOST, DEFB104A, DPAGT1, DUSP6, DYNC1H1, ENO2, FANCA, FBXW10, GABRA5, GABRB1, GCNT1, GNRH1, GRP, HRG, HTR1B, IFNAR2, IFNB1, LRRTM3, MIOX, MLEC, MPC1, PDLIM3, PTGR2, SERPINB5, YPEL2, ZNF703, ZNF705G

Column: 41467_2019_9762_MOESM15_ESM.xlsx-Fig1d-Unnamed_23
Caption: Patient clinical data (deidentified) were provided in the Supplementary Data **1**  Source Data
Genes (37): CCNB1, CCR8, CCT6A, CHI3L2, CHODL, CLDN22, COL4A3, CRHBP, CTNS, DEFB4B, DFFA, DHX32, DRD2, EIF2B1, EIF2S1, ENTREP2, EPS8, FAM161B, FOXF1, GABRB3, GABRG1, GNAQ, GSR, HAPLN1, HES1, HTR1E, IFNGR2, IFNW1, LAMA3, PANX2, PCSK4, PRAG1, RAI1, RNF10, SERPINB8, TTI2, UNC93A

Column: 41467_2019_9762_MOESM15_ESM.xlsx-Fig1d-Unnamed_24
Caption: Patient clinical data (deidentified) were provided in the Supplementary Data **1**  Source Data
Genes (33): ALG12, CAMKK2, CCNG1, CNN3, COL4A4, CSF2, DLG4, E2F2, EIF5, ELK3, ETS1, ETV6, FAM174C, FOXL1, GABRG3, GAK, GRAP, GTF2E2, HAPLN1, HEATR4, HNRNPK, IL10RB, IL1RAP, IMPG1, LMAN1, MTAP, NEIL3, NPAP1, PHF10, PPP2R2D, RAB11FIP1, SERPINB10, TDRP

Column: 41467_2019_9762_MOESM15_ESM.xlsx-Fig1d-Unnamed_25
Caption: Patient clinical data (deidentified) were provided in the Supplementary Data **1**  Source Data
Genes (33): ACOT1, AKAP10, BCCIP, CCNH, CHN2, COL11A1, COL5A2, COL7A1, CRELD2, CSF2, CSNK1G3, DPH1, ECE1, ERICH1, ERMARD, FDX1, FGF6, FOXC2, GALK2, GRK4, HSD17B3, KCNE1, KNG1, LIPI, MAK16, ME1, MLXIP, NRG1, SERPINB13, SMAD2, STX2, UFSP2, WDR18

Column: 41467_2019_9762_MOESM15_ESM.xlsx-Fig1d-Unnamed_26
Caption: Patient clinical data (deidentified) were provided in the Supplementary Data **1**  Source Data
Genes (34): ACOT6, ADM2, AGPAT4, CD14, CDKN2AIP, COL6A3, CSF1, CSNK1G3, CTNNB1, DVL2, EML1, EPHA2, EPN2, FKBP4, FLI1, FOCAD, GALNS, GANC, GOLGA3, HTT, IARS1, KCNJ6, KLF13, LOXL2, LPP, LRRC27, MYO6, PLPPR3, PMAIP1, POFUT3, SETD1B, SMAD4, VCAN, ZNF596

Column: 41467_2019_9762_MOESM15_ESM.xlsx-Fig1d-Unnamed_27
Caption: Patient clinical data (deidentified) were provided in the Supplementary Data **1**  Source Data
Genes (32): ADGRA1, CD74, CPS1, CRHR2, CX3CR1, DBT, DMXL1, DRC4, EFNB3, ENO1, ERH, FOXM1, GATM, GOT1L1, GTF2H3, HGFAC, KCNJ15, KISS1R, KLHL9, LPL, MAGEL2, MAPK4, MELTF, NFIL3, NT5E, SIRT4, SLC37A4, SMAD7, SMOC2, TRABD, USP22, VCAN

Column: 41467_2019_9762_MOESM15_ESM.xlsx-Fig1d-Unnamed_28
Caption: Patient clinical data (deidentified) were provided in the Supplementary Data **1**  Source Data
Genes (33): CDC25C, CREB1, CTNNA1, CYP8B1, DEFB105A, DGKB, DHFR, DHRS7B, DMRTA1, DPYD, EIF4A1, EPB41, ESR2, FRMD1, GAPDH, GCHFR, GCSH, GRIK4, HAL, HCAR1, LRP2BP, MBD1, MSR1, MTMR10, MUC4, NCAM2, NINJ1, NKX6-2, PGM3, RAB27B, SELENOO, UBE2K, UNC5D

Column: 41467_2019_9762_MOESM15_ESM.xlsx-Fig1d-Unnamed_29
Caption: Patient clinical data (deidentified) were provided in the Supplementary Data **1**  Source Data
Genes (34): B9D1, CDH6, CRYBA2, DAG1, DDC, DEFB106A, DMXL1, DR1, EFNA5, EIF5A, EPHA8, ESRRB, GLG1, GNB3, GUCY1A2, HDAC10, HMX1, HPD, IFNE, KCNU1, KNDC1, MBP, MIDN, NDUFB5, NEFM, NSMCE3, NTRK2, PDIA3, POP5, POTED, POU3F2, SERPINB3, STOX2, TMPRSS15

Column: 41467_2019_9762_MOESM15_ESM.xlsx-Fig1d-Unnamed_30
Caption: Patient clinical data (deidentified) were provided in the Supplementary Data **1**  Source Data
Genes (32): ANAPC5, ATP10A, CDH9, CFAP97, CRYGA, DEFB107A, DHFR, DNASE1L3, ENO3, EPHB2, F2R, FNTB, GPR19, GSDME, GTF2A2, H2AX, HACD4, HAS3, IDUA, IGF1, ITSN1, MC4R, MTG1, NEFL, OPA1, PRIM2, R3HDM4, ROR2, S1PR1, SERPINB4, SHANK3, TVP23B

Column: 41467_2019_9762_MOESM15_ESM.xlsx-Fig1d-Unnamed_31
Caption: Patient clinical data (deidentified) were provided in the Supplementary Data **1**  Source Data
Genes (31): CDH10, CELSR2, CRYGB, DIAPH1, DOCK3, EGFR, EXTL1, F2RL1, FANK1, FGF11, FOS, GRIN2B, HDC, HMBS, HP, KCNC2, MBOAT4, ME2, MYO15A, NIPA2, NKX3-1, OMD, PAK2, RBPJ, SIM2, SPCS3, TCF4, TMEM259, TRIAP1, TTLL2, TUBGCP6

Column: 41467_2019_9762_MOESM15_ESM.xlsx-Fig1d-Unnamed_32
Caption: Patient clinical data (deidentified) were provided in the Supplementary Data **1**  Source Data
Genes (30): CDH12, CHRFAM7A, CRYGC, DUSP7, ETV1, EXTL2, EYA3, F2RL2, FAM120B, FUT8, GP1BA, GUCY2C, HBEGF, HPR, HSPA8, LETM1, LTA4H, MEP1B, OGN, ONECUT1, PCM1, PCYT1A, RASD1, REEP6, RHOF, SIM1, SLC5A3, SYCE1, TRAPPC11, ZNF236

Column: 41467_2019_9762_MOESM15_ESM.xlsx-Fig1d-Unnamed_33
Caption: Patient clinical data (deidentified) were provided in the Supplementary Data **1**  Source Data
Genes (29): ALKBH5, CDH18, CELSR3, CENPU, CRYGD, EFNA5, ELOVL4, EVX1, F3, FBN2, FGR, GALC, GPS2, GRIN3B, HSBP1, HSPB2, KCNA1, LMF2, LRPAP1, LUM, MYO5B, PAX5, PDE10A, PDGFRL, PIK3CA, PRAP1, SERPINB7, SOD1, ZCCHC8

Column: 41467_2019_9762_MOESM15_ESM.xlsx-Fig1d-Unnamed_34
Caption: Patient clinical data (deidentified) were provided in the Supplementary Data **1**  Source Data
Genes (30): CDK7, CTLA4, DIABLO, EGR1, EPHA3, FCGR1A, FER, GPX2, GUCY2D, HSD17B2, HTR3A, ITPKA, KCNA5, KITLG, KLHDC7B, MAP3K7, MED9, MSX1, MTOR, NARS1, PCSK5, PLK5, PNOC, POLR2H, SFT2D1, SON, TNFRSF11A, WWC2, XKR5, ZNF511

Column: 41467_2019_9762_MOESM15_ESM.xlsx-Fig1d-Unnamed_35
Caption: Patient clinical data (deidentified) were provided in the Supplementary Data **1**  Source Data
Genes (29): ARHGAP11B, C10orf90, C12orf43, CDO1, CYP27A1, DEFB103A, ETF1, FHIT, FOXD1, FUCA1, GSTZ1, HIC1, HSPA13, IL10RA, IRF8, IVD, KCNA6, MBD2, MMP17, MYL5, NFATC1, NIPSNAP2, PACRG, PGM5, PPP1R2, PPP2CB, SLC47A1, SNX25, TPBG

Column: 41467_2019_9762_MOESM15_ESM.xlsx-Fig1d-Unnamed_36
Caption: Patient clinical data (deidentified) were provided in the Supplementary Data **1**  Source Data
Genes (27): C19orf25, CDX1, CTDP1, DES, F2R, FLNB, FMO5, GCK, GDF9, GTF2A1, IFI6, IL18, ITGAE, KARS1, KLRB1, LIPC, MASP1, MSI1, NPC1, NT5M, OR4F21, PCDH7, PHF2, PPP2R2A, TIAM1, TTK, VPS33A

Column: 41467_2019_9762_MOESM15_ESM.xlsx-Fig1d-Unnamed_37
Caption: Patient clinical data (deidentified) were provided in the Supplementary Data **1**  Source Data
Genes (30): BRF1, CBARP, CETN3, CLRN3, DACT2, DTYMK, F2RL1, GALE, GBE1, GHRHR, GID4, GJA5, GLRX, KLRC1, LTK, MAF, MNT, MVK, PDE6B, PPP3CC, PRKACG, PSMD2, PTP4A1, RSRC2, SERPINB2, SOCS6, STT3A, TPTE, TUBGCP5, WDR17

Column: 41467_2019_9762_MOESM15_ESM.xlsx-Fig1d-Unnamed_38
Caption: Patient clinical data (deidentified) were provided in the Supplementary Data **1**  Source Data
Genes (29): ACHE, ADAMTSL5, ATP8B1, B3GNT4, C6orf118, CHD1, EEF1B2, F2RL2, GCM1, GJA8, GLB1, GLI3, GTF2H2, HIF1A, KCNJ1, KLRC2, MAP1A, MC1R, MYBPC1, MYH1, NIPA1, PPP2R2C, PTCH1, RFC4, SFN, SFTPC, TTC3, TXNL1, ZFP42

Column: 41467_2019_9762_MOESM15_ESM.xlsx-Fig1d-Unnamed_39
Caption: Patient clinical data (deidentified) were provided in the Supplementary Data **1**  Source Data
Genes (30): ACTB, CHST6, CKMT2, DRC3, EPHA4, FAM90A7, FBN2, GCLM, GNAI2, GPR3, GRB10, GZMA, HSPA2, KCNJ5, KLRC3, MEIS2, MYF5, MYH2, NDUFS7, NRIP1, ONECUT2, PWWP2B, QDPR, RNGTT, RORB, SERPINB5, SLC7A2, SPATA4, VPS37B, WDR27

Column: 41467_2019_9762_MOESM15_ESM.xlsx-Fig1d-Unnamed_40
Caption: Patient clinical data (deidentified) were provided in the Supplementary Data **1**  Source Data
Genes (30): ADCY1, ATPAF2, CHAF1B, ENPP6, ERBB4, ERCC8, FAM90A8, FER, GNAI3, GNAT1, GZMK, HMGN2, HNRNPA2B1, HSP90AA1, KLRD1, MFAP1, MVD, MYF6, MYH3, OTUD7A, PAOX, RFC1, RNF34, RPL35A, SERPINB8, SHB, SLC18A1, TBX18, VPS4B, VWA5A

Column: 41467_2019_9762_MOESM15_ESM.xlsx-Fig1d-Unnamed_41
Caption: Patient clinical data (deidentified) were provided in the Supplementary Data **1**  Source Data
Genes (31): ACSL3, ADCYAP1R1, AP3S1, ASB5, CHMP1A, COQ5, EBF3, FAM90A18, FGF1, GNAT2, GOLGA4, HEXB, HMGCL, HMGN3, HOXA1, IFI27, IL17REL, LAG3, MCAM, MYH4, MYL2, PRR18, RGS12, SERPINB10, SPECC1, STC1, SYK, SYNJ1, TRA2B, TRPM1, ZNF516

Column: 41467_2019_9762_MOESM15_ESM.xlsx-Fig1d-Unnamed_42
Caption: Patient clinical data (deidentified) were provided in the Supplementary Data **1**  Source Data
Genes (31): AEBP1, C6orf120, CCDC62, CLDN8, CLTB, DENND6B, FAM90A9, FHL5, FN1, FOXD1, GSTM1, HINT1, HOXA2, HSPG2, ITPK1, KMT2A, LRP6, MIEF2, MYH8, MYO1E, OR4N4, PLCG2, PPP1R12A, RNF4, SERPINB13, ST6GAL1, TCERG1L, TLE1, TSHZ1, WRN, XCR1

Column: 41467_2019_9762_MOESM15_ESM.xlsx-Fig1d-Unnamed_43
Caption: Patient clinical data (deidentified) were provided in the Supplementary Data **1**  Source Data
Genes (30): ACAA2, ADAMTS1, AHR, BAG2, COX7C, FAM90A10, FUOM, FZD3, GBX2, GDF9, GPR27, GSTM2, HMGCR, HOXA3, HTR1D, JAG2, KDM2B, LTBR, MYH10, MYO5A, NAP1L1, NCAM1, PIK3C3, PIM3, PSMD7, RPL9, RWDD4, SLC5A10, SOX2, TLE4

Column: 41467_2019_9762_MOESM15_ESM.xlsx-Fig1d-Unnamed_44
Caption: Patient clinical data (deidentified) were provided in the Supplementary Data **1**  Source Data
Genes (28): AKR1B1, CD226, CIMAP1B, CRHBP, GFRA3, GPX1, GSTM3, HOXA4, HSD17B4, HTR6, JAKMIP3, KLC1, M6PR, MSTN, MYO1C, NDN, NFRKB, NFYB, PMAIP1, PRIMPOL, RPL13, S100P, SNAP91, SST, TUSC3, UNC119B, URB1, ZFAND5

Column: 41467_2019_9762_MOESM15_ESM.xlsx-Fig1d-Unnamed_45
Caption: Patient clinical data (deidentified) were provided in the Supplementary Data **1**  Source Data
Genes (31): AMPH, CASP8AP2, CRYZL1, DEFB107B, GLRX, GLS, GOLGA6L1, GRM2, GSTM4, HAPLN1, HOXA5, HSPA4, ID3, LTBP2, MALT1, MAPK4, MGP, NEDD4, NNMT, NOS1, NUP88, ORAI1, PIP5K1B, SH3BP2, SMCR8, ST3GAL2, STK32C, SYCE3, TFRC, TRIML2, UBXN8

Column: 41467_2019_9762_MOESM15_ESM.xlsx-Fig1d-Unnamed_46
Caption: Patient clinical data (deidentified) were provided in the Supplementary Data **1**  Source Data
Genes (28): ADAM7, AOAH, CCDC110, CDC14B, CSF1R, DEFB104B, DOP1B, GOLGA8G, GPC1, GSTM5, HOXA6, HTR1A, HTR1F, MARK3, MGST1, NPAT, NR3C1, NTS, OCA2, OR1D2, RAB27B, SNTB2, SOD3, SPPL3, SYNCRIP, THPO, TNFRSF9, TXNL4A

Column: 41467_2019_9762_MOESM15_ESM.xlsx-Fig1d-Unnamed_47
Caption: Patient clinical data (deidentified) were provided in the Supplementary Data **1**  Source Data
Genes (29): AQP1, CMKLR2, CSF2, CYP4V2, DEFB106B, FBP2, FOXI2, FXR1, GTF2H2, HMGCS2, HOXA7, HYAL1, IL3, KCNE2, MAX, NDUFA9, NRGN, OAS1, OR3A1, PLCB2, POLI, RBBP8, SLC35A1, SPG7, STMN1, TEC, TMEM120B, TNFRSF10D, TOM1L2

Column: 41467_2019_9762_MOESM15_ESM.xlsx-Fig1d-Unnamed_48
Caption: Patient clinical data (deidentified) were provided in the Supplementary Data **1**  Source Data
Genes (27): ADNP2, ARF5, ATXN3, CFAP251, CSNK1A1, DEFB105B, FUT9, GPR35, GRHPR, HARS1, HOXA9, HSD3B1, IL4, IMPDH2, MAPK6, MATN1, NOP2, OAS2, OPCML, OR3A2, RIT2, RWDD2B, SLC47A2, TAT, TLR1, TNFRSF10C, TP63

Column: 41467_2019_9762_MOESM15_ESM.xlsx-Fig1d-Unnamed_49
Caption: Patient clinical data (deidentified) were provided in the Supplementary Data **1**  Source Data
Genes (26): ASL, CHRD, CSNK1G3, DEFB109B, ENTREP1, HDLBP, HEXB, HOXA10, HSD3B2, IL5, ITGA9, LRRC43, MAP3K9, MFAP2, NTF3, OAS3, OLIG2, P2RX1, PAFAH1B2, PHLPP1, PNRC1, RAB27A, RPL17, TERF2, TNFRSF10B, TXK

Column: 41467_2019_9762_MOESM15_ESM.xlsx-Fig1d-Unnamed_50
Caption: Patient clinical data (deidentified) were provided in the Supplementary Data **1**  Source Data
Genes (24): AGFG1, ALDH6A1, ASCC3, ASNS, EIF2B5, HINT1, HOXA11, IGSF3, IL6ST, ITIH1, MORN3, MTHFR, NEDD4L, OLR1, P2RX4, P2RX5, POU2AF1, RAD51, SERPINB3, TJP2, TNFRSF10A, UCHL1, VCAN, ZNF19

Column: 41467_2019_9762_MOESM15_ESM.xlsx-Fig1d-Unnamed_51
Caption: Patient clinical data (deidentified) were provided in the Supplementary Data **1**  Source Data
Genes (29): AZGP1, CEP162, DNAJB2, FAM90A14, FGF17, FRG2B, GATC, GDA, HMGCR, HOXA13, IL13, ITIH3, KCNA2, MNAT1, NBL1, NKX2-5, P2RX7, PAFAH1B1, PDE6H, PPP2R1B, RORA, SERPINB4, TBC1D28, TRIML1, UGDH, USP13, VPS26C, WDR7, ZNF23

Column: 41467_2019_9762_MOESM15_ESM.xlsx-Fig1d-Unnamed_52
Caption: Patient clinical data (deidentified) were provided in the Supplementary Data **1**  Source Data
Genes (27): ANKRD37, CDRT15L2, CILK1, CLDN1, CTNNA1, DOK2, GAN, GNA14, HSD17B4, HSPD1, IRF1, ITIH4, KCNA3, MTHFD1, NPPA, OPN1SW, PEBP1, PIGN, PIK3C2G, PTS, RYR3, SERPINF1, SLC14A1, SPAG11A, SPRN, USP16, WFS1

Column: 41467_2019_9762_MOESM15_ESM.xlsx-Fig1d-Unnamed_53
Caption: Patient clinical data (deidentified) were provided in the Supplementary Data **1**  Source Data
Genes (29): ANKRD6, BLVRA, CCT8, CTNND2, DEFA1B, HCAR2, HSPA4, HSPE1, HUS1, ISL1, KCNA10, LAMB2, MAP3K13, MELK, MTMR7, NATD1, NDUFB1, NECTIN1, NPPB, NPS, NSD2, PAH, PER1, POTEB, PRB1, RTTN, SCG5, SLC7A5, SNRPD1

Column: 41467_2019_9762_MOESM15_ESM.xlsx-Fig1d-Unnamed_54
Caption: Patient clinical data (deidentified) were provided in the Supplementary Data **1**  Source Data
Genes (25): ADIPOQ, BPGM, BTG3, CDK10, DAB2, ENTPD4, HELT, HSPA9, HTR2B, ICA1, ITGA1, KCNC4, KCNG2, NELFA, OPRD1, PAWR, PFAS, PRB3, RDX, RIMS1, RPSA, SIX6, SLC12A1, SS18, ZBTB5

Column: 41467_2019_9762_MOESM15_ESM.xlsx-Fig1d-Unnamed_55
Caption: Patient clinical data (deidentified) were provided in the Supplementary Data **1**  Source Data
Genes (27): ADAMTS5, BRAF, CDK17, DAP, DOP1A, FAM90A19, GNE, IDH1, IGFBP1, IK, IL31, INSYN2A, ITGA2, KCND3, LTF, MBTPS1, PAFAH2, PFN1, PHYHIP, PRB4, RPS25, RUBCN, SALL3, SERPINA5, SNRPN, SYT4, ZNF141

Column: 41467_2019_9762_MOESM15_ESM.xlsx-Fig1d-Unnamed_56
Caption: Patient clinical data (deidentified) were provided in the Supplementary Data **1**  Source Data
Genes (24): CACNA2D1, CDH20, DBN1, ECE2, IGFBP3, IL3, KCNN2, MAP4, MORC3, MOV10, PAX7, PGF, PITPNA, PRH1, SC5D, SEMA4D, SLBP, SLC25A3, SORBS3, SORD, SP110, TAF1C, TAF4B, ZNF292

Column: 41467_2019_9762_MOESM15_ESM.xlsx-Fig1d-Unnamed_57
Caption: Patient clinical data (deidentified) were provided in the Supplementary Data **1**  Source Data
Genes (27): ABCC5, ACOX3, CALCR, CDH19, CFAP96, CLDN14, DMXL1, IGFBP2, IL4, IL6, KIF2A, LGALS9B, MDN1, MITF, NGF, NPM2, PEX14, PLA2G1B, PLD2, PRH2, SCN2B, SERPINA1, SPINT1, SPTLC1, TCF4, USP10, ZNF705G

Column: 41467_2019_9762_MOESM15_ESM.xlsx-Fig1d-Unnamed_58
Caption: Patient clinical data (deidentified) were provided in the Supplementary Data **1**  Source Data
Genes (24): BCAR1, CALD1, CPZ, DCTN6, DHFR, GADD45G, IGFBP5, IL5, INHBA, LTN1, MLH1, NHLH2, PGD, PMCH, PTMS, SCN4B, SERPINA4, SERPINF2, SRP14, TIMM21, TNK2, TNPO1, TTR, UFL1

Column: 41467_2019_9762_MOESM15_ESM.xlsx-Fig1d-Unnamed_59
Caption: Patient clinical data (deidentified) were provided in the Supplementary Data **1**  Source Data
Genes (26): ALG3, CALU, CLDN17, DIAPH1, FRG2, IHH, IL9, ITGB8, LMNB1, MOBP, NOP14, NOTCH2, OR4M2, PHF3, PIGH, PIK3CD, PNMA2, POLE, POLR2A, PTPN6, RAX, SDHD, SPIN1, TCF12, VPS9D1, ZNF24

Column: 41467_2019_9762_MOESM15_ESM.xlsx-Fig1d-Unnamed_60
Caption: Patient clinical data (deidentified) were provided in the Supplementary Data **1**  Source Data
Genes (24): ADAM28, CAMK2B, CXCR1, CXXC1, DNAH5, FAM193A, HEMK2, IL13, KCNMB2, KIAA0513, LNPEP, MEOX2, MST1, NRAS, ORC3, PLA2G2A, PPP1CC, PPP2R5C, PSMB6, PTPRO, SLC35D2, ST3GAL4, THBS1, ZNF236

Column: 41467_2019_9762_MOESM15_ESM.xlsx-Fig1d-Unnamed_61
Caption: Patient clinical data (deidentified) were provided in the Supplementary Data **1**  Source Data
Genes (24): CAPZA2, COXFA4, CXCR2, DOCK2, FRMPD1, IGF2BP2, IRF1, LOX, MST1R, MTO1, OVGP1, PEX5, PIEZO1, PLA2G5, PPP2R5E, PRKAB1, PROM1, RBPMS, RCVRN, SLC14A2, SLN, ST8SIA3, TJP1, USP25

Column: 41467_2019_9762_MOESM15_ESM.xlsx-Fig1d-Unnamed_62
Caption: Patient clinical data (deidentified) were provided in the Supplementary Data **1**  Source Data
Genes (25): CASP2, CD180, CLDN16, DEFB4B, DHX38, DONSON, DPYSL3, GRAPL, KCNN2, LZTS1, MEX3C, MYD88, NPY, PDZK1, PHOX2B, PLOD1, PNISR, PRKCH, PSMD9, PZP, RPA1, SERPINB7, SORL1, TP53BP1, ZNF510

Column: 41467_2019_9762_MOESM15_ESM.xlsx-Fig1d-Unnamed_63
Caption: Patient clinical data (deidentified) were provided in the Supplementary Data **1**  Source Data
Genes (25): CAV1, DRD1, EXOSC10, HABP4, HUNK, IBTK, INHA, IST1, LDB2, LGMN, MAN2A1, MYL3, NCBP2, NOL4, OGDH, PRKAB2, PTPN11, RPL26, SACK1G, SCNN1A, SRPRA, TMX3, TNPO1, TYRO3, XPO7
